Gene lists read by software from the paper's tables and supplementary files (Rummagene). Names were converted to human gene symbols, whatever the organism studied; row order is not kept.

Genes (2182): AADAT, AAK1, ABCA12, ABCA7, ABCB1, ABCB11, ABCB4, ABCB6, ABCC1, ABCC3, ABCC4, ABCC5, ABCC6, ABCG2, ABHD3, ABI1, ABITRAM, ABLIM3, ACIN1, ACKR3, ACOT13, ACOT9, ACTN1, ACTR10, ACTR6, ADA, ADAM10, ADAM12, ADAM22, ADAM28, ADAM33, ADAMTS1, ADAMTS2, ADAMTSL4, ADAP1, ADCK5, ADD1, ADD2, ADD3, ADGRB2, ADGRD1, ADGRG2, ADGRG7, ADGRL2, ADH1A, ADH1B, ADH1C, ADH7, ADK, ADORA1, ADRA1B, ADRM1, ADSS2, AFAP1L2, AFDN, AFG1L, AGER, AGRN, AHNAK, AHNAK2, AIFM2, AKAP10, AKAP11, AKAP12, AKR1B10, AKR1B15, ALDH3A1, ALK, ALOX15B, ALOXE3, ALPG, ALPI, ALPP, AMACR, AMDHD1, AMER1, AMER2, AMIGO2, AMOT, AMOTL1, AMOTL2, AMPH, ANK2, ANK3, ANKEF1, ANKFN1, ANKIB1, ANKLE2, ANKRA2, ANKRD13A, ANKRD35, ANKRD42, ANKRD45, ANKS1B, ANO1, ANO10, ANO2, ANO6, ANPEP, ANXA1, ANXA13, ANXA2, ANXA3, AOPEP, AP2M1, APBB1, APBB1IP, APC, APLP1, APMAP, APOC3, APOD, APOLD1, APPL1, AQP1, AQP10, AQP3, AQP4, AQP5, ARAP1, ARF6, ARHGAP17, ARHGAP18, ARHGAP19, ARHGAP21, ARHGAP22, ARHGAP23, ARHGAP24, ARHGAP28, ARHGAP29, ARHGAP33, ARHGAP36, ARHGAP40, ARHGAP45, ARHGAP9, ARHGDIG, ARHGEF1, ARHGEF11, ARHGEF12, ARHGEF15, ARHGEF26, ARHGEF28, ARHGEF40, ARHGEF5, ARID2, ARID4A, ARID5B, ARK2C, ARL13A, ARL15, ARL4C, ARMC12, ARMCX5, ARMH4, ARPC1A, ARPC5, ARRB2, ARRDC4, ARVCF, ASAP1, ASB5, ASGR1, ASGR2, ASH2L, ASIC1, ASPM, ASPSCR1, ATG13, ATG3, ATG7, ATIC, ATOX1, ATP10D, ATP12A, ATP13A3, ATP13A5, ATP1B3, ATP23, ATP2B1, ATP2B4, ATP2C2, ATP4B, ATP6V0A2, ATP6V1H, ATP8A2, ATP8B1, ATP8B2, ATXN10, ATXN3, ATXN7L3, AVEN, AVPI1, AXIN2, AXL, B2M, B3GALT2, BACE1, BAIAP2, BAIAP2L1, BANK1, BASP1, BBOF1, BCAR1, BCAR3, BCL2L12, BCL6B, BCORL1, BCR, BDKRB2, BEND6, BFSP1, BFSP2, BICD2, BIN2, BLNK, BLVRB, BMPR2, BMX, BOC, BORCS5, BORCS8-MEF2B, BRK1, BRPF1, BRSK1, BSDC1, BTBD18, BTK, BTN2A1, BTRC, BZW2, C10orf90, C11orf42, C11orf52, C12orf76, C14orf93, C17orf58, C18orf21, C19orf33, C19orf38, C1QBP, C1orf116, C1orf35, C1orf54, C1orf74, C20orf173, C2CD2L, C2orf72, C3orf38, C8orf33, C9orf153, CA14, CA9, CABLES2, CACNA1E, CACNA1I, CADM1, CALCR, CALCRL, CALD1, CALHM4, CALML5, CALN1, CAMK2A, CAMK2B, CAMK2D, CAMK2G, CAP2, CAPS, CASKIN2, CASP4, CAST, CAV3, CAVIN1, CAVIN2, CAVIN3, CAVIN4, CBY2, CC2D1A, CCBE1, CCDC107, CCDC112, CCDC124, CCDC136, CCDC15, CCDC154, CCDC170, CCDC24, CCDC28A, CCDC59, CCDC62, CCDC66, CCDC69, CCDC8, CCDC83, CCDC85C, CCDC93, CCDC97, CCKAR, CCNT2, CCNYL1, CCR2, CCR3, CCR4, CCT3, CD109, CD163, CD164L2, CD180, CD2, CD200R1, CD226, CD248, CD274, CD2AP, CD300A, CD300LB, CD33, CD34, CD37, CD38, CD3E, CD3G, CD4, CD40LG, CD44, CD46, CD47, CD48, CD79B, CD81, CD84, CD86, CD8A, CD8B, CD9, CD93, CD99L2, CDAN1, CDC42EP1, CDC42EP3, CDC42EP4, CDC42SE1, CDCA4, CDH1, CDH10, CDH13, CDH15, CDH17, CDH2, CDH26, CDH3, CDH4, CDH5, CDH6, CDH8, CDIPT, CDK16, CDK5, CDK5RAP2, CDK7, CDRT15, CDV3, CEACAM5, CEACAM7, CEBPE, CELSR1, CEMIP2, CEP15, CEP295, CEP55, CEP57L1, CEP89, CERCAM, CFAP141, CFAP157, CFAP206, CFAP251, CFAP299, CFAP418, CFAP58, CFAP65, CFB, CFL2, CFLAR, CGN, CGNL1, CHCHD7, CHIC2, CHMP2A, CHRM3, CHRNA1, CHRNA2, CHRNA3, CHRNA5, CHRNB4, CHRND, CIAO3, CIB1, CIB3, CIP2A, CKAP5, CLCA2, CLCA4, CLCN5, CLCN6, CLDN11, CLDN18, CLDN2, CLDN23, CLDN3, CLDN4, CLDN7, CLDN9, CLEC2A, CLEC4F, CLEC5A, CLIC2, CLIC4, CLIC5, CLMB, CLTB, CLUL1, CLXN, CMKLR2, CMTM4, CMTM7, CMTR2, CMYA5, CNGA1, CNGA4, CNKSR2, CNNM1, CNNM4, CNOT12, CNP, CNR1, COBL, COBLL1, COG3, COL16A1, COL17A1, COL4A5, COL5A3, COL6A2, COLEC12, COLQ, COMMD4, COMTD1, COPRS, COQ7, CORIN, CORO1B, CORO2A, CORO2B, COX6B2, CPEB3, CPNE9, CPPED1, CPZ, CRB3, CRCP, CREB5, CRHR2, CRIP1, CRIP2, CRK, CRLF3, CROCC, CRTC1, CRYAB, CRYBG3, CRYL1, CSDE1, CSF1, CSF1R, CSMD3, CSPG4, CST6, CTNNA1, CTNNB1, CTNND1, CTNND2, CTSF, CTSV, CTTN, CTXN1, CUEDC1, CUTA, CWH43, CX3CL1, CX3CR1, CXADR, CXCR2, CYB5D2, CYBC1, CYBRD1, CYFIP2, CYP20A1, CYP24A1, CYP2C18, CYP2C8, CYP2C9, CYTH2, CYTH4, DAAM1, DAB2, DAG1, DAGLB, DAW1, DBN1, DBNL, DCAF13, DCAF16, DCBLD2, DCHS1, DCHS2, DCP2, DCT, DCTN6, DCUN1D2, DDAH1, DDB2, DDI2, DDIAS, DDIT4L, DDR1, DDR2, DDX4, DDX60L, DENND10, DENND6B, DFFA, DGKG, DGKH, DHDDS, DHRS7B, DIAPH1, DIAPH3, DIO2, DIRAS1, DIS3L, DLG1, DLG2, DLG5, DLGAP3, DLL1, DLL3, DMWD, DNAAF1, DNAAF4, DNAH17, DNAJA4, DNAJB13, DNAJB4, DNAJC18, DNAJC5, DNAJC6, DNAJC9, DOC2A, DOCK4, DOK3, DONSON, DPEP1, DPH1, DPPA5, DPY19L4, DPYSL2, DRC4, DRC8, DRD1, DRD4, DRP2, DSC2, DSC3, DSEL, DSG2, DSP, DTNA, DUS1L, DUSP15, DXO, DYSF, ECSCR, EDA2R, EDNRA, EDNRB, EEF1AKMT1, EEF2, EFCAB11, EFCAB7, EFHC2, EFNB1, EFR3A, EFR3B, EGFR, EHBP1, EHBP1L1, EHD1, EHD2, EHD3, EHD4, EIF2B2, EIF5A, EIF5AL1, EIF5B, ELAPOR1, ELFN1, ELMO3, ELN, ELOC, EMP3, ENAH, ENC1, ENG, ENKD1, ENO1, ENO2, ENO3, ENOX1, ENOX2, EPB41, EPB41L1, EPB41L2, EPB41L3, EPB41L4A, EPB41L4B, EPB41L5, EPCAM, EPHA2, EPHA3, EPHB1, EPHB2, EPN1, EPOR, EQTN, ERAP1, ERBB2, ERBB3, ERBIN, ERC1, ERCC4, ERMN, ERVFRD-1, ESAM, ESCO2, ESYT2, ETNK1, ETS2, EVA1A, EVI2B, EXOC1, EXOC3L1, EXOC7, EZR, F11R, F2RL1, F2RL3, FAAP20, FABP2, FABP3, FABP5, FAIM, FAM13A, FAM161B, FAM163B, FAM171A1, FAM186A, FAM193A, FAM194C, FAM209A, FAM222A, FAM47E, FAM47E-STBD1, FANCG, FAS, FASN, FAT3, FBLIM1, FBLN2, FBLN5, FBLN7, FBP2, FBRSL1, FBXL2, FBXO16, FBXO38, FBXO41, FBXW11, FCAR, FCGBP, FCGR1A, FCGR2A, FCHSD2, FFAR1, FFAR4, FGD1, FGD5, FGFR2, FGR, FHIT, FHL1, FIBCD1, FIGN, FILIP1, FILIP1L, FKBP2, FLACC1, FLAD1, FLCN, FLNA, FLNB, FLNC, FLOT1, FLOT2, FLRT3, FLT1, FLT4, FLVCR1, FMN2, FMNL2, FMNL3, FNBP1, FOXA2, FOXN3, FRMD3, FRMD7, FRMD8, FRS2, FSCN1, FSD1L, FTCD, FUT2, FXYD3, FYB1, FYN, FZD1, FZD2, FZD4, FZD6, GAB1, GAB2, GABRA1, GABRA2, GABRA3, GABRA5, GABRG1, GAD1, GADL1, GAGE1, GAGE10, GAGE12C, GAGE12D, GAGE12E, GAGE12F, GAGE12G, GAGE12H, GAGE12J, GAGE13, GAGE2A, GAGE2E, GALNT10, GALNT12, GALR1, GAP43, GAPDH, GAPT, GAPVD1, GAS2, GAS2L1, GAS7, GBP4, GCA, GCC1, GCLM, GDE1, GFI1B, GFOD1, GFRA3, GFRAL, GHR, GID8, GINM1, GIPC1, GJA1, GJB3, GJB4, GJB6, GJB7, GJC1, GJC2, GLDN, GLO1, GLP2R, GLRX, GLUL, GMIP, GNAI2, GNAQ, GNAS, GNB1, GNB2, GNB3, GNB4, GNG2, GP6, GP9, GPATCH1, GPBP1, GPBP1L1, GPC1, GPC3, GPC4, GPI, GPR142, GPR148, GPR156, GPR157, GPR160, GPR173, GPR174, GPR20, GPR27, GPR37L1, GPR50, GPR63, GPRC5A, GPRIN1, GPRIN2, GPX8, GRAMD1A, GRAMD1B, GRAMD1C, GRAP2, GRB7, GRID2IP, GRIK1, GRIK5, GRK3, GRK4, GRK5, GRPR, GSDMA, GTF2F1, GTSE1, GUCA1A, GYPA, GYPC, HAPLN3, HARBI1, HAS1, HAUS7, HCAR2, HCAR3, HCFC2, HCK, HCLS1, HCST, HEG1, HELB, HELZ, HENMT1, HERC2, HERPUD1, HFE, HIF3A, HINT1, HIP1R, HLA-A, HLA-DPB1, HMGCS1, HMOX1, HOMER3, HOXC5, HOXD4, HPS3, HRH1, HS6ST3, HSFX1, HSFX2, HSH2D, HSPB1, HSPG2, HTR1B, HTR7, HTRA1, HUNK, HYCC1, HYCC2, HYDIN, HYI, HYLS1, ICAM1, ICAM2, ICOS, ICOSLG, IFFO2, IFIT5, IFITM1, IFITM2, IFITM5, IFNGR1, IFRD1, IFT52, IGFL2, IGFLR1, IGSF11, IGSF23, IGSF9B, IKZF5, IL10RA, IL12RB1, IL12RB2, IL13, IL13RA2, IL16, IL17RB, IL1R1, IL21R, IL33R, IL36G, IL4R, IL6ST, IL7R, ILDR2, ILK, INPP5A, INSR, INTS12, IP6K2, IPCEF1, IQGAP1, IQGAP2, IRAG2, IREB2, IRF2, IRS1, ISLR, ITGA2B, ITGA3, ITGA4, ITGA7, ITGA8, ITGA9, ITGB1, ITGB2, ITGB3, ITGB4, ITGB5, ITGB6, ITGB7, ITGB8, ITK, ITM2A, ITPKA, ITPRID2, ITSN1, ITSN2, IYD, JAG1, JAK2, JAK3, JAM2, JAML, JCAD, JMJD4, JPT2, JUP, KANK1, KANK3, KANSL2, KARS1, KATNB1, KATNIP, KCNAB1, KCNB2, KCNE3, KCNG4, KCNH8, KCNJ15, KCNJ3, KCNK13, KCNK17, KCNK6, KCNK7, KCNK9, KCNN2, KCNN4, KCNQ1, KCNS3, KCNU1, KCNV1, KDF1, KEL, KIAA1958, KIF12, KIF17, KIF19, KIF21A, KIF21B, KIF26A, KIF26B, KISS1R, KIT, KLC1, KLC2, KLF9, KLHDC7B, KLHL41, KLHL6, KLHL7, KLK7, KLRC1, KLRC2, KLRF1, KLRK1, KMT2D, KNDC1, KNSTRN, KNTC1, KPLCE, KPTN, KRABD5, KRT75, KRT77, KRTAP25-1, L1CAM, LAIR1, LAMA4, LAMC1, LAMTOR1, LAPTM4A, LASP1, LAT, LAT2, LAX1, LCP1, LCTL, LDB2, LDLRAD3, LENG1, LGALS3, LGALS4, LGALS8, LGR6, LHFPL2, LHX6, LILRA6, LILRB3, LIMA1, LINGO1, LIPI, LIPJ, LMCD1, LMOD2, LMTK2, LMTK3, LNX1, LNX2, LONRF1, LONRF3, LOXHD1, LPAR1, LPAR3, LPAR4, LPIN1, LPIN2, LRCH2, LRFN2, LRP11, LRP12, LRRC15, LRRC26, LRRC34, LRRC45, LRRC69, LRRC7, LRRC9, LRRFIP2, LRRIQ3, LSMEM2, LSR, LST1, LTB4R2, LUZP2, LY6K, LY9, LYN, LYPD1, LYSET, LYST, LZTS1, LZTS2, MACF1, MADD, MAGI1, MAGI3, MAMDC2, MAP1S, MAP2, MAP2K1, MAP2K4, MAP2K7, MAP3K12, MAP3K21, MAP3K6, MAP3K7, MAP4, MAP4K1, MAP4K5, MAP6, MAPK15, MAPK8IP1, MAPK9, MAPT, MARCHF10, MARCHF7, MARCKS, MARK2, MARVELD2, MAS1L, MAT2B, MATCAP2, MBP, MC5R, MCAM, MCEMP1, MCMBP, MCTS1, MCTS2, MDGA1, ME1, MEF2B, MEIOC, MEPCE, MERTK, MET, METAP1, METAP2, METTL15, METTL25, METTL9, MFAP3L, MFSD1, MFSD2A, MGAT4C, MIB1, MICAL2, MICAL3, MICALL1, MICB, MIEN1, MIGA2, MIMS2, MISP, MKLN1, MKRN3, MLF2, MLKL, MLNR, MLST8, MMACHC, MMP10, MMP15, MMP24, MMP25, MNMIP1, MOAP1, MPHOSPH8, MPHOSPH9, MPI, MPIG6B, MPL, MPP1, MPP7, MPZL1, MPZL2, MR1, MRGPRF, MRNIP, MRPL42, MRPL44, MRPL46, MRPL58, MRPS18B, MS4A1, MS4A12, MS4A14, MS4A15, MSN, MSRA, MTCP1, MTFR1L, MTHFR, MTM1, MTPN, MTSS1, MUC1, MUC20, MUC3A, MVD, MYH11, MYH9, MYL4, MYLK, MYO10, MYO1B, MYO1C, MYO1E, MYO1G, MYO3A, MYO5B, MYO9A, MYOF, N4BP2, NAA35, NAB1, NAIF1, NAMPT, NAP1L2, NAPG, NCAM1, NCAM2, NCK1, NCKAP1L, NCKAP5, NCKIPSD, NCOA1, NCS1, NDC1, NECTIN2, NECTIN3, NECTIN4, NEDD9, NEO1, NEU1, NEXN, NF2, NFAM1, NFE2L2, NFKBID, NGEF, NGFR, NHERF1, NHERF2, NHS, NHSL2, NHSL3, NIBAN1, NIBAN2, NID2, NINJ2, NKTR, NKX2-8, NLGN1, NLGN3, NLK, NLRX1, NMB, NMBR, NME1, NME2, NMT1, NMT2, NMUR2, NOS1, NOTCH2, NOXRED1, NPAP1, NPFFR2, NPL, NPNT, NPR1, NPTN, NPTXR, NR2C1, NRAS, NRCAM, NRP2, NRSN1, NRXN1, NSD1, NSFL1C, NT5C1B, NT5C1B-RDH14, NT5E, NTNG1, NTRK2, NTSR1, NUDCD3, NUDT16L1, NUDT9, NUMB, NUP35, NUS1, OAS3, OBSCN, OCA2, OCLN, OCM, OCM2, ODC1, ODR4, OGT, OLFM4, OLIG2, OLR1, OPHN1, OPRK1, OR10P1, OR13C2, OR13C5, OR13C9, OR2C3, OR6B2, OR6B3, OR6C6, OR8S1, OSBPL10, OSBPL6, OSBPL7, OSCAR, OSCP1, OSGEP, OSR2, OTOP2, OTULIN, OXGR1, P3H3, PACSIN2, PACSIN3, PAFAH1B2, PAG1, PAIP1, PAK1, PAK4, PAK6, PALLD, PALM, PALM2AKAP2, PALM3, PALMD, PALS1, PANX1, PANX2, PAQR8, PARD3, PARD3B, PARD6A, PARD6G, PARP6, PATJ, PAWR, PCBD2, PCDH1, PCDH17, PCDH7, PCDHA1, PCDHA11, PCDHA12, PCDHA4, PCDHA5, PCDHB1, PCDHB11, PCDHB12, PCDHB16, PCDHB4, PCDHB5, PCDHGA1, PCDHGA10, PCDHGA11, PCDHGA12, PCDHGA2, PCDHGA3, PCDHGA4, PCDHGA5, PCDHGA6, PCDHGA7, PCDHGA8, PCDHGA9, PCDHGB1, PCDHGB2, PCDHGB3, PCDHGB4, PCDHGB5, PCDHGB6, PCDHGB7, PCDHGC3, PCDHGC4, PCDHGC5, PCLO, PCMTD1, PDAP1, PDCD7, PDE3A, PDE4A, PDE4D, PDE9A, PDGFC, PDGFRA, PDHX, PDLIM1, PDLIM5, PDPN, PDZD2, PDZD8, PEAR1, PEBP1, PECAM1, PFDN1, PGAP3, PGCKA1, PGLYRP2, PGLYRP4, PGRMC2, PHACTR1, PHACTR2, PHACTR4, PHF20L1, PHGDH, PHLDB1, PHLDB2, PHLDB3, PHOSPHO1, PHPT1, PI3, PI4K2A, PI4KA, PIEZO2, PIGB, PIGN, PIGW, PIGX, PIK3AP1, PIK3CG, PIK3R6, PIP4K2A, PIP4K2C, PIP5K1A, PIRT, PITPNM3, PKD2L1, PKD2L2, PKN1, PKN2, PKP1, PKP2, PKP3, PKP4, PLA2G4D, PLAA, PLAAT5, PLAUR, PLCB1, PLCB2, PLCD3, PLCD4, PLEKHA4, PLEKHA6, PLEKHA7, PLEKHG3, PLEKHG4, PLEKHG6, PLEKHH2, PLEKHO2, PLIN4, PLPP1, PLPP2, PLPPR5, PLS3, PLSCR1, PLVAP, PLXNA3, PLXNA4, PNCK, PNISR, PODXL, POLE, POPDC1, POU2F3, PPEF1, PPFIBP1, PPIP5K1, PPL, PPM1A, PPM1F, PPP1CA, PPP1CB, PPP1R12B, PPP1R16A, PPP1R16B, PPP1R18, PPP1R27, PPP1R9A, PPP2R1B, PPP3R1, PPP3R2, PPP4C, PPP6R3, PPTC7, PRAME, PRC1, PRDX6, PRIMA1, PRKCA, PRKCE, PRKCH, PRKCZ, PRKD1, PROM2, PROSER2, PRR15, PRR32, PRR7, PRRC2A, PRRG1, PRRT2, PRRT3, PRRT4, PRTG, PRX, PSCA, PSD, PSD2, PSEN1, PSMC5, PSMC6, PSMD9, PSTPIP1, PSTPIP2, PTAFR, PTCH2, PTCHD4, PTK2B, PTK6, PTPN12, PTPN22, PTPN4, PTPRB, PTPRCAP, PTPRG, PTPRK, PTPRM, PTPRR, PTPRS, PTX3, PURG, PVALB, PVR, PXDC1, PXK, PYGL, PYGO2, PYM1, RAB13, RAB23, RAB25, RAB26, RAB27B, RAB3B, RAB3GAP2, RAB41, RAB43, RAB8A, RABEPK, RAD51C, RAD52, RAET1G, RAET1L, RAF1, RAI2, RALA, RALGAPA2, RAMP3, RAPGEF2, RAPH1, RAPSN, RASA4, RASA4B, RASAL1, RASAL2, RASAL3, RASD1, RASD2, RASGRP1, RASGRP2, RASGRP4, RASSF2, RASSF3, RASSF4, RC3H1, RCCD1, RCSD1, RD3L, RDX, RECK, RELL1, REPS1, RET, RFLNB, RFPL1, RFPL2, RFPL3, RFTN2, RGP1, RGR, RGS10, RGS14, RGS19, RGS3, RGS7BP, RGS9BP, RHCE, RHD, RHEX, RHOA, RHOBTB2, RHOJ, RHOXF2, RHOXF2B, RIC8A, RIC8B, RIF1, RIGI, RILPL1, RIMBP3, RIMBP3B, RIMBP3C, RIMS2, RIOK2, RIOK3, RIPK1, RND1, RNF114, RNF145, RNF146, RNF149, RNF166, RNF39, ROBO1, ROBO2, ROBO3, ROBO4, ROM1, RP2, RPE, RPEL1, RPGRIP1L, RPIA, RPL36A, RPL36A-HNRNPH2, RPL36AL, RPSA, RPUSD1, RRAD, RRP12, RRP7A, RSBN1L, RSKR, RSPH3, RTL3, RTL4, RTN4R, RTN4RL1, RUMY1, RUMY2, RUMY3, RUMY4, RYR2, S100A13, S100A14, S100A16, S100A2, S100A3, S100A6, S100A9, SAMD4A, SAMHD1, SAMSN1, SAPCD1, SASH3, SC5D, SCAMP1, SCAMP4, SCEL, SCHIP1, SCIN, SCN1A, SCN5A, SCN7A, SCN8A, SCN9A, SCNN1D, SCNN1G, SCRIB, SCUBE3, SDC2, SDC4, SDE2, SDHB, SEC16B, SEMA3C, SEMA3D, SEMA4B, SEMA4F, SEMA6C, SEMA6D, SEPTIN2, SEPTIN3, SEPTIN7, SERINC2, SERINC5, SERPINB3, SFSWAP, SGCE, SH3BGR, SHANK1, SHANK2, SHANK3, SHARPIN, SHISA6, SHKBP1, SHROOM2, SHTN1, SIGLEC10, SIGLEC14, SIGLEC6, SIGLEC7, SIN3B, SIPA1, SIPA1L1, SIPA1L3, SKAP1, SLAMF6, SLC10A5, SLC12A2, SLC13A3, SLC13A5, SLC14A1, SLC16A1, SLC16A10, SLC16A2, SLC16A3, SLC16A7, SLC16A9, SLC17A5, SLC19A1, SLC19A3, SLC1A5, SLC1A6, SLC22A16, SLC23A3, SLC24A2, SLC24A4, SLC26A9, SLC27A1, SLC28A1, SLC2A1, SLC2A11, SLC2A12, SLC2A14, SLC2A2, SLC2A3, SLC2A5, SLC30A1, SLC31A2, SLC34A1, SLC34A2, SLC35F5, SLC35G2, SLC36A4, SLC38A2, SLC38A5, SLC38A6, SLC38A7, SLC39A10, SLC39A14, SLC39A2, SLC39A6, SLC3A2, SLC40A1, SLC41A3, SLC43A1, SLC43A3, SLC44A2, SLC45A4, SLC46A1, SLC46A3, SLC4A1AP, SLC4A2, SLC4A7, SLC4A8, SLC4A9, SLC5A12, SLC5A3, SLC5A6, SLC5A7, SLC6A6, SLC7A14, SLC7A2, SLC7A5, SLC7A6, SLC8A1, SLC9A1, SLC9A2, SLC9A3, SLC9A4, SLC9A5, SLC9B2, SLC9C2, SLCO1A2, SLCO1B1, SLCO1B3, SLCO4A1, SLCO4C1, SLCO5A1, SLIT1, SLIT3, SLITRK6, SLK, SLX4, SMAGP, SMAP1, SMCO3, SMG9, SMOC1, SMPD2, SMPX, SNAP23, SNAP25, SNRK, SNTB2, SNTG2, SNX15, SNX32, SNX7, SNX9, SOCS3, SOCS5, SOD1, SORBS1, SORCS1, SORT1, SOX11, SPAG16, SPANXN4, SPART, SPATA12, SPATA31F1, SPATC1L, SPG11, SPHK1, SPINK13, SPINT1, SPINT2, SPMAP2L, SPN, SPPL2B, SPPL3, SPRED3, SPRYD3, SPTBN2, SRC, SRCIN1, SRD5A3, SRPK1, SRPRB, SRRM3, SSH1, SSH3, SSTR5, SSX2IP, ST8SIA5, STAB1, STAC, STAMBP, STAMBPL1, STARD4, STAT2, STEAP4, STIL, STIP1, STK10, STK16, STK17A, STK17B, STOM, STOML2, STOML3, STX18, STX4, STXBP4, STYK1, SUCLG1, SUCLG2, SUGT1, SUMF2, SUPT6H, SUSD2, SVIL, SWAP70, SYCP2, SYK, SYMPK, SYNC, SYNGR3, SYNPO, SYNPO2L, SYPL2, SYT4, SYTL2, SYVN1, TACC2, TACR2, TACSTD2, TAS2R10, TASP1, TBC1D10A, TBC1D2, TBC1D24, TBC1D30, TBC1D9B, TBXA2R, TCAF1, TCAF2, TCHP, TCIM, TDG, TDO2, TDP1, TEC, TEDC2, TEK, TEKT3, TEKTIP1, TENT4B, TERB1, TES, TEX14, TEX9, TGFBR1, TGFBR2, TGM1, TGM2, THBS1, THBS2, THY1, TIAM1, TICAM1, TIGD7, TIMD4, TJP1, TJP2, TJP3, TLN1, TLR4, TM2D2, TM4SF20, TM4SF4, TM4SF5, TMC5, TMCO5A, TMED8, TMEM101, TMEM107, TMEM108, TMEM121B, TMEM139, TMEM141, TMEM164, TMEM176B, TMEM183A, TMEM186, TMEM218, TMEM222, TMEM229A, TMEM245, TMEM254, TMEM258, TMEM266, TMEM268, TMEM50A, TMEM52, TMEM63B, TMPRSS15, TMPRSS2, TMTC2, TNFRSF10D, TNFRSF11A, TNFRSF12A, TNFRSF21, TNFRSF25, TNFRSF8, TNFRSF9, TNFSF13B, TNK1, TNK2, TNNI2, TOGARAM2, TOM1, TOR2A, TP53BP2, TPD52L1, TPRN, TRAF7, TRAIP, TRAPPC13, TRAPPC14, TRAT1, TRDN, TREML1, TREML4, TRIB1, TRIM16, TRIM38, TRIM4, TRIM44, TRIM54, TRIM71, TRIML2, TRIP6, TRMT1, TRMT10B, TRMT13, TRMT6, TRO, TRPM1, TRPM4, TRPM7, TRPV2, TRPV3, TSG101, TSGA13, TSHZ3, TSLIG1, TSPAN15, TSPAN16, TSPAN6, TSPO2, TSR2, TSSK4, TTC17, TTC7B, TTLL12, TTLL5, TTYH1, TULP3, TWF2, TXNDC11, TXNIP, TYROBP, TYW3, UAP1, UBA3, UBA52, UBAC1, UBALD1, UBAP1, UBE2A, UBE2B, UBE2C, UBE2D1, UBE2D2, UBE2D3, UBE2D4, UBE2K, UBE2QL1, UBE2S, UBE3C, UBQLN2, UBR2, UBTD1, UCP3, ULBP1, ULBP2, UNC5A, UNC79, UQCC1, UQCC6, USP14, USP2, USP20, USP21, USP4, USP53, UTP20, UTRN, VAMP5, VAMP8, VANGL1, VASP, VCAM1, VCPIP1, VIL1, VMA22, VPS13B, VPS36, VPS50, VPS8, VSIG4, VTCN1, VWA5B1, VWA7, WAS, WASF2, WBP4, WDFY3, WDPCP, WDR1, WDR12, WDR13, WDR53, WDR6, WIPF1, WWP1, XAGE2, XAGE3, XIAP, XIRP1, XIRP2, XPC, XPNPEP2, XPO6, XRN1, XYLT1, YAP1, YBX1, YES1, YIPF1, YIPF4, YOD1, YTHDC1, ZBED3, ZBTB33, ZDHHC2, ZDHHC20, ZDHHC22, ZDHHC5, ZFP41, ZFP90, ZFYVE28, ZGPAT, ZMYND10, ZNF10, ZNF18, ZNF185, ZNF2, ZNF20, ZNF227, ZNF229, ZNF236, ZNF276, ZNF277, ZNF337, ZNF366, ZNF397, ZNF407, ZNF469, ZNF474, ZNF497, ZNF503, ZNF510, ZNF536, ZNF571, ZNF598, ZNF599, ZNF646, ZNF655, ZNF688, ZNF706, ZNF717, ZNF783, ZNF79, ZNF839, ZNG1A, ZNG1B, ZNG1E, ZNG1F, ZSCAN22, ZSCAN29, ZSWIM1, ZSWIM8, ZYX
Column: MSB-19-e11127-s004.xlsx-PM_HPA-Gene
Caption: surprise, the majority (76%; 1,437 proteins, including EGFR; see the complete list in Dataset **EV2**)  Dataset EV2  Click here for additional data file

Genes (5): CD44, COPB2, EPHA2, RAB1B, SURF4
Column: MSB-19-e11127-s004.xlsx-ML_Edges-Unnamed_0; MSB-19-e11127-s004.xlsx-ML_Edges-Unnamed_1
Caption: surprise, the majority (76%; 1,437 proteins, including EGFR; see the complete list in Dataset **EV2**)  Dataset EV2  Click here for additional data file

Genes (35): ALG1, ALG9, ARL6IP5, BCAP31, CERS2, CLGN, COPB2, DHCR7, EDEM3, ESYT1, FKBP8, GPAA1, HACD3, HM13, LNPK, NCEH1, NSDHL, RAB1A, RAB1B, REEP5, RPN1, RPN2, SEC61A1, SEC62, SEC63, SGPL1, SOAT1, STIM1, STT3B, SURF4, TAP1, TAP2, TECR, TMCO1, TMX1
Column: MSB-19-e11127-s004.xlsx-ML_Edges-134_common_elements_in_Proteomics_and_ER; MSB-19-e11127-s004.xlsx-ML_Edges-Unnamed_3
Caption: surprise, the majority (76%; 1,437 proteins, including EGFR; see the complete list in Dataset **EV2**)  Dataset EV2  Click here for additional data file

Genes (41): AP1B1, ARCN1, ARF1, ARL1, ASCC3, ATP6V0A1, CAND1, CAV1, CD44, CD59, COG7, COPA, COPB1, COPB2, COPG1, CUL5, EEF1G, EPHA2, ESD, FAM3C, FLOT1, GBF1, GNAI2, GNAI3, IGF2R, IL18, INPPL1, NBAS, NNMT, OSBP, PTPRF, RAB1B, RER1, RFC2, SACM1L, SPTBN1, STX12, SURF4, USO1, VPS53, ZFPL1
Column: MSB-19-e11127-s004.xlsx-ML_Edges-262_common_elements_in_Proteomics_and_Golgi; MSB-19-e11127-s004.xlsx-ML_Edges-Unnamed_5
Caption: surprise, the majority (76%; 1,437 proteins, including EGFR; see the complete list in Dataset **EV2**)  Dataset EV2  Click here for additional data file

Genes (85): ADD1, AP2M1, ARF6, ASAP1, AXL, BCAR3, CD109, CD2AP, CD44, CD47, CD9, CSDE1, DBNL, DIAPH1, DIAPH3, DYSF, EEF2, EGFR, EPHA2, EPHB2, ERAP1, ERBIN, EXOC1, FAS, FLNA, FLNC, FLOT1, FLOT2, FMNL2, FNBP1, GNAI2, GNAS, GPC1, GPRC5A, GPX8, HIP1R, IFIT5, ITGB1, KLC1, MCAM, MCMBP, MEPCE, MET, MICALL1, MYH9, NCK1, NDC1, NME2, OGT, PALLD, PALS1, PKN2, PODXL, PPP1CA, PPP4C, PPP6R3, PRDX6, PTPRG, PYGL, RAB8A, RAPH1, RHOA, RIC8A, RIF1, RIGI, RP2, SLC16A3, SLC1A5, SLK, SNTB2, STIP1, SUPT6H, SVIL, SYMPK, SYNC, TES, TGM2, TLN1, TXNIP, UAP1, UBE3C, USP14, WDR1, WWP1, YES1
Column: MSB-19-e11127-s004.xlsx-ML_Edges-412_common_elements_in_Proteomics_and_PM; MSB-19-e11127-s004.xlsx-ML_Edges-Unnamed_7
Caption: surprise, the majority (76%; 1,437 proteins, including EGFR; see the complete list in Dataset **EV2**)  Dataset EV2  Click here for additional data file

Paper: PMC10090951 (part 3 of 3)
